Paper: PMC8400381
Source: Rummagene, which extracts columns of genes from supplementary tables. Genes are given as human symbols even where the study used another organism, and not in the table's order.

Column: jpm-11-00785.nxml--Source
Caption: network for RA overlapped with a DEG from at least one analysis (presented in **Table 2**)  Transcription factors from the global network for RA with at least one differentially expressed gene overlapping from the analysis of (a) responders/non-responders RA patients to anti-TNF treatment (37 and 41 RA patients treated with adalimumab and etanercept, respectively) and (b) after/before anti-TNF treatment of RA patients (two different cohorts of 40 and 36 RA patients from baseline and after three months treatment with Infliximab or Adalimumab). ↓ denotes downregulationCoRegNet and RA mapJUNFOSCoRegNetBCL6MXD1MNDADAZAP2FOSBNFKBIA
Genes (8): DAZAP2, BCL6, MXD1, JUN, NFKBIA, FOSB, FOS, MNDA
